Gene lists read by software from the paper's tables and supplementary files (Rummagene). Names were converted to human gene symbols, whatever the organism studied; row order is not kept.

Genes (13): RFX2 EPHA4 TUBB2A LIMK2 TLR4 CX3CL1 EPHA6 FZD3 PRX XKR4 FGD4 ARHGEF10 EPHA5
Column: v1.xml-Table_1-HGNCsymbol

Paper: PMC4762730
